Paper: PMC5993136
Gene lists read by software from the paper's tables and supplementary files (Rummagene). Names were converted to human gene symbols, whatever the organism studied; row order is not kept.

Column: 40880_2018_Article_301.nxml--Target_protein
Caption: ACC enzymes catalyze ATP-dependent carboxylation of acetyl-CoA, generating malonyl-CoA for fatty acid synthesis (Fig. **1**)  Representative targets within the lipid metabolism pathway for anti-cancer drug developmentSCAPSREBPsACCsACLYFASNLDLRSCD1LXRSOAT1 (or ACAT1)CPT1CD36
Genes (6): ACLY, CD36, FASN, LDLR, SCAP, SCD
